Paper: PMC7818777
Gene lists read by software from the paper's tables and supplementary files (Rummagene). Names were converted to human gene symbols, whatever the organism studied; row order is not kept.

Column: 13059_2021_2262_MOESM12_ESM.xls-Selected_Genes-Name_abbreviation
Caption: in the time leading up to seroconversion (complete feature list provided as Additional file **12**)  Additional file 12. Selected features
Genes (694): ABO ABRAXAS1 ACBD4 ACKR2 ACOT2 ACOT4 ACTA1 ACTR5 ACTRT2 ACTRT3 ADAM21 ADAMTS4 ADORA3 AFMID AGAP4 AGAP6 AIMP2 ALDH4A1 ALG1L2 ALG2 ALPK3 AMY2B ANKAR ANKRD11 ANKRD26 ANKRD54 ANTXRL APC2 APLF APOA1 APOC3 APOC4 APOF APOM AQP7 AREG ARGFX ARHGAP26 ARHGAP8 ARL14EPL ARMC2 ARMC5 ARPC1A ARPC4 ART3 AS3MT ASB10 ASTN2 ATG9B ATP5F1B ATP5PD ATP6V1E1 ATXN3L AURKC AVPI1 B3GALT5 B3GAT1 B3GAT2 BAIAP2L1 BAK1 BCAN BCAP31 BCL2L11 BEAN1 BMP15 BRD3 BTBD17 BTBD19 BTD BTN2A1 BUB1B C16orf90 C19orf73 C1QTNF4 C1QTNF9B C1R C1orf56 C2orf15 C2orf78 C4A C4orf51 C7orf57 CABCOCO1 CABP5 CAPN13 CAPZA2 CARD6 CASKIN2 CASR CATSPERZ CCDC142 CCDC18 CCDC70 CCDC78 CCDC93 CCK CCL20 CCL23 CCNB3 CD200R1L CD300E CD99L2 CDC42BPA CDC50B CDH13 CDHR1 CDHR4 CDK10 CDK15 CDK5R2 CDK5RAP3 CDX4 CENATAC CEP295 CER1 CFAP410 CFHR4 CH25H CHRDL2 CHRNA7 CIAPIN1 CIITA CIMIP1 CLBA1 CLC CLCN6 CLDN15 CLDN16 CLDN24 CLEC18C CLMB CLUL1 COA3 COL12A1 COMMD5 COMMD9 COPG2 COQ8B CPO CPT2 CRABP1 CREB3 CREB3L3 CRIP3 CRYBA4 CSPG4 CST11 CT47A11 CTHRC1 CTPS2 CWC22 CYB5D1 D2HGDH DALRD3 DAO DAPL1 DAW1 DAZL DBF4B DCST2 DCSTAMP DDC DDIT4 DEFB110 DEFB126 DHH DHRS7C DIDO1 DIPK1C DLL1 DNAH7 DNAJB7 DNHD1 DOCK1 DPY19L1 DPYSL4 DTHD1 DUOX2 EDN3 EIF2S2 EMCN EML5 EML6 ENO1 ENPP6 ENTPD8 ENTREP2 EPN3 ERICH3 ERICH4 ERV3-1 ETNK2 EXD1 EXOC5 F13B FABP6 FAM120B FAM178B FAM185A FAM209A FAM24B FAM53A FAM78B FAM9B FBLIM1 FBN2 FBXO3 FBXO39 FBXO42 FBXO47 FCF1 FCGR2B FDPS FEN1 FETUB FGF8 FIBP FIGN FKTN FLG FLRT2 FOLR2 FOXA1 FOXD4L1 FOXQ1 FPGS FRAS1 FREM2 FRK FXYD2 FZR1 GAD2 GAL GALR3 GARIN2 GAST GBF1 GCNA GDF10 GDF15 GDPGP1 GFY GGA1 GHRHR GLIS1 GLYATL1 GMPR2 GNG13 GNL2 GPD1 GPR149 GPR171 GPR26 GPR65 GPX2 GRK1 GRM5 GRP GSTO1 GSTT4 GXYLT2 H2AC12 H4C13 H4C6 H4C9 H6PD HAAO HAMP HAPLN1 HAS1 HCRTR1 HDAC10 HDHD5 HEMK2 HES2 HIGD1B HK1 HMGXB3 HOXA6 HOXB3 HOXB7 HR HSBP1 HSD3B7 HSFX2 HSFY1 HTR3C ICAM1 IFI27L1 IFNA13 IFT88 IGSF9B IL17F IL3 INSL4 INSL5 INSYN1 IPO5 IRAK1 IRF2 IRF6 IRX2 ISLR2 ITGB1BP2 IZUMO2 JRK KARS1 KATNIP KCNG4 KCNK12 KCNK2 KCNK4 KCNK5 KIAA1586 KIAA2013 KIR2DL2 KLF16 KLHDC8A KLHL31 KLK12 KPNA7 KRT5 KRT75 KRTAP1-5 KRTAP19-1 KRTAP21-1 KRTAP27-1 KRTAP5-4 KRTAP5-5 KRTAP5-8 KSR2 L3MBTL1 LCAT LCE3E LGALS2 LINGO3 LMAN2 LNX2 LOX LOXHD1 LPAR1 LRCH3 LRGUK LRP2 LRRC8E LRRCC1 LSM14B LSMEM1 LYZ MAGEA8 MAPDA MAT1A MAU2 MC4R MCM8 MDGA1 MED18 MED9 MEGF6 MEIS2 MFSD2B MICAL2 MIER2 MIOX MMD2 MMP10 MMP13 MMP27 MPPE1 MRGPRG MRGPRX3 MRPL10 MRPL57 MRPS11 MS4A15 MTOR MUC22 MXI1 MYDGF MYO3A MYOZ3 NANOG NAT8 NDUFC2 NEIL2 NELL1 NEUROG2 NFASC NFKBIL1 NIPAL2 NLRP5 NOL4L NOL6 NR4A3 NRG2 NRN1L NRP1 NSUN7 NUDT3 NXNL1 NXNL2 OFD1 OGDHL OLIG2 OPCML OR10AG1 OR10G8 OR10K2 OR10X1 OR1M1 OR2AG1 OR4A47 OR4D5 OR4K5 OR51A2 OR51A4 OR51B2 OR51I1 OR52D1 OR52J3 OR56A5 OR5AU1 OR5F1 OR5H2 OR5W2 OR6C3 OR6P1 OR7D4 OR8B3 OR9A2 OTOP3 PAFAH1B2 PALM2AKAP2 PAQR6 PBX2 PCDH10 PCDHB13 PCDHB5 PCED1A PCP4L1 PDE1B PDHA1 PDSS2 PDXK PEX26 PFN2 PGAM2 PHACTR3 PHC1 PHF8 PHLDA1 PHLPP1 PIGR PIK3C2B PKHD1 PKP2 PLAAT5 PLCE1 PLEKHA8 PLEKHJ1 PLK3 PLPPR4 PLS1 PNLIPRP2 PNPLA1 POGZ POLL POLR2J POMK PPFIA4 PPIP5K2 PPP1R21 PPP2R3B PRAC1 PRAMEF22 PRAMEF6 PRDM4 PRDM5 PRDX1 PRKN PRLR PRM2 PROP1 PRR22 PRSS33 PRSS8 PRTG PSKH2 PSMB1 PSMB2 PSMD2 PSME3IP1 PSPC1 PTGDR2 PTPN5 PTTG1 PTTG2 PUDP PUS1 PUS3 PVR PYHIN1 RAB17 RAPSN RASSF6 RBMX2 RC3H1 RDH12 RFLNA RGL3 RHD RHNO1 RHOU RIMBP3 RIPPLY1 RNF11 RNF214 RNLS ROR1 ROS1 RPF2 RPL22L1 RPL28 RPRML RPS14 RPS26 RTP1 RTP2 S100A14 SAG SALL1 SALL4 SANBR SAPCD1 SCGB1D2 SDC1 SDR9C7 SEC14L4 SELE SEMA3G SENP3 SERPINA5 SERPINE3 SFTPA1 SH2D4B SH2D6 SHISA3 SHISAL1 SHMT1 SIGLEC14 SIGLEC8 SKA3 SKIDA1 SKIL SLC10A5 SLC12A6 SLC13A5 SLC22A16 SLC23A3 SLC24A5 SLC26A4 SLC2A11 SLC36A3 SLC36A4 SLC6A16 SLC7A4 SLC7A9 SLITRK2 SMOX SNTN SOX2 SPDYC SPG7 SPMAP1 SPRR2E SPRR2G SPSB4 SPZ1 SRL SRPK3 SRXN1 SSC5D STK32C STX1B STYXL1 SULT1E1 SYNDIG1 SYT2 SYT6 SZRD1 TAAR5 TACO1 TAF15 TBC1D9B TBX15 TCAF1 TCEANC2 TCF3 TEX11 TEX29 TGFBR3L TGIF1 THBS2 TIMM10B TIMM44 TIMM8B TIMP3 TIMP4 TLCD1 TM4SF19 TM9SF4 TMCO2 TMEM178B TMEM179 TMEM252 TMEM81 TMEM89 TMOD3 TMPRSS11F TMSB4X TMSB4Y TNFRSF19 TNKS2 TPBG TRARG1 TRERF1 TREX1 TRIM51G TRMT2B TRNAU1AP TRPM3 TSKU TSPAN11 TSPAN5 TTC39A TTC9B TTLL3 TTLL5 TUB TXN2 TXNDC8 TXNRD1 UCP1 UCP3 UGT3A2 UNC45B UNC5CL UNC93A UPB1 UPK3A UQCC4 UROD USP47 VIT VMP1 VSX2 VTCN1 WDR31 WDR62 WFDC8 WLS XDH YIPF7 YRDC ZBTB7C ZBTB8A ZCCHC18 ZFP92 ZFYVE9 ZGLP1 ZMAT2 ZMYND10 ZMYND12 ZNF114 ZNF138 ZNF250 ZNF33B ZNF343 ZNF37A ZNF384 ZNF420 ZNF470 ZNF570 ZNF585B ZNF605 ZNF611 ZNF705A ZNF705B ZNF729 ZNF761 ZNF768 ZNF780B ZNF782 ZNF789
